Source: Rummagene, which extracts columns of genes from supplementary tables. Genes are given as human symbols even where the study used another organism, and not in the table's order.

Genes (2072): MRI1 LRPAP1 AHCYL1 ABHD12 MICALL1 TSEN2 YIPF5 MATN2 HDGF PTGFRN PIEZO1 PDE9A SLC38A10 SNX11 PHAX RRAGC GNAT1 SOWAHB FIS1 GPR156 KRT80 SRSF8 DDX52 PRSS22 FZR1 ZGRF1 CIAPIN1 BTBD19 TIMM50 SCARB2 SERPINH1 PHKG2 TMEM218 AHI1 NOP9 C6 NSMCE1 SYVN1 RNASEH2B DNAL1 C5orf24 IL15 MMACHC UBE2G1 PDGFB ENPEP RTKN INTS8 KATNAL1 TUT4 FAM162A CPNE4 ARAF TRIM31 CLSTN3 ANGEL1 FUT6 ZNF670 MSL2 BCOR PTPN23 NSUN6 NUP54 WASL TPP1 C1orf210 RPA2 LMBR1L REST SLC60A1 GALNT5 OSBPL9 TMEM208 ZCCHC8 MPPE1 SREK1IP1 RAB2A KDM4D DTWD1 NAPEPLD CDC37L1 HIGD2A WDR45 NBEAL2 BMAL1 CFAP20 LRRC37A2 ZNF621 TRAPPC3 KDM5C ALG1 RBMX2 DEGS1 SSBP4 FILIP1L ENO3 CHD2 RARA ANKRD27 GNS MCMDC2 NADK SIRT7 H2AC13 FMO1 PPP1R9B ORC6 AARSD1 VCF2 HINFP ESYT3 PPCDC MRPL4 RANBP2 THSD7A LYSMD1 NFX1 PCBP2 HOXB9 H2BC9 TTLL2 VKORC1L1 DDX6 CNOT11 HS6ST1 HUNK CHAC1 STIP1 FRS2 XK PLOD2 ARHGAP24 H2AX MUC17 CITED2 EHMT1 WDR44 CD276 GJB3 VIPR1 PSME2 PBX4 AHSA1 ZXDC KCNAB1 MRPL49 ZNF485 PSMB6 RAB8A MDH1 ZNF772 TPRA1 MAP7D1 RTCB ARL14 KIAA1328 BSDC1 TXNL4B MAP7D2 ZNF41 FOXM1 CHMP3 C12orf76 IQCN ZNF526 CARM1 SLC52A2 GASK1B BRPF3 CACTIN LYPD3 RNF223 ATP23 EIF2AK4 EXTL2 WLS THADA INPP4B SYCP2 CABLES2 NBEAL1 SMIM26 APLN IFT38 NAB1 CEP41 CASD1 SYNE3 H4C9 CENPW NRIP1 KAT2A PKD1L2 ISCU ZNF441 ACY1 SPRYD4 MGAM RHOT2 SP9 KCNK12 RP2 XYLT1 PFKFB1 CCNQ CASZ1 NEK1 PITX1 NDUFS3 U2SURP SYK CUTC VPS54 ATL2 CCDC68 S100A3 FNIP2 TMPPE UBE2E1 SOCS4 IGF2BP1 COPA TIMP1 COX17 RBL1 SMG5 ELF1 E2F2 LRFN3 FAM241A SPATA2L FAM81A RC3H2 DCTN5 SLC46A2 ZHX1 PFDN6 SPDYE2 PSMB7 CRB3 GIT1 DDA1 TRAPPC8 RPL10L CMBL RDM1 MIER2 NSMCE2 COPG1 ATG3 EEF1E1 TTC17 HDHD2 SCNM1 EPC2 LGR4 RPGRIP1L DSP SPTBN2 ZNG1A LYRM4 LTB4R2 ASPG HOXB2 PTPDC1 P3H4 YIPF4 ADSS1 CASP1 MRPL13 SMDT1 LRRC37A3 WDR90 CASP10 GCNT3 RAB3IP LEMD3 D2HGDH A2M IQGAP2 CAPG RAD23A DHRS13 SLC44A1 LARS1 POM121 FAM53C NAALAD2 SLC25A15 RBM12 CLSPN TRAK1 TSPAN5 FGFRL1 GCLC GOLGA6L9 RALY IGDCC4 SLC30A7 SYNE2 DMXL2 GDPD3 DPY30 IFNAR1 LY6G5B LXN MTMR11 SMAD7 RAP1GDS1 CDH1 PRMT5 SPRYD7 LSM5 RARS2 NBPF12 NRCAM RB1CC1 SPA17 METTL9 RAB6B BCL2L11 NAPRT GCOM1 OGA NPHS1 NPY4R SUCLG1 MRPL58 ANXA3 TGIF2 ARHGAP26 PAXX IPMK KCNJ10 SERTAD1 SOX13 CLN5 GBP3 AKAP8 TRPC4AP LRRC41 ERCC8 S100PBP LSS PTP4A2 NCBP1 TCP1 TMEM204 PRDM5 PREX1 TUBG1 GON7 PCDHGA1 FAM219A ALOX12 VDAC3 DDAH1 VCPIP1 KLHL29 ARMCX5 POLR3E ATXN7 HSD17B14 TSC1 WNT4 DCTN2 TIA1 TRNAU1AP ATG101 GTF2F1 DDX49 BRPF1 SUCLA2 PYURF DLG2 MBD1 SULT1B1 TAMM41 USP47 SPDYE6 DTNA C11orf71 RPN1 EDIL3 CCL28 GNB1L F2R STEAP3 EDF1 FBXL22 SLC25A40 PSMB5 ZNF717 SH3BGRL2 TSHZ1 LDLRAD3 SUMF1 TOM1 HPGD SASS6 PLEKHA4 REEP3 SLX9 CHMP4C LSM1 TMEM45B SLC25A28 FIZ1 DDX60L COIL SPRY4 UHRF1 RBM5 RPP25L PLB1 SPECC1L GLS2 MRPL14 CRY1 FBXO43 SEC22B CGRRF1 ACAD8 NCK2 KLHL20 RBM6 WWC1 SLC24A1 STYX ANKRD50 UBA5 TAF1C NACC1 KLHL26 ZBTB25 JRKL ZSWIM4 CASP4 NAA30 EIF4E3 GPALPP1 CRELD2 IFI44L ZC3H14 PSD3 LTAP1 ABCF3 PCSK1 LNPK CCDC22 FBXO42 PRAG1 ARL10 NSD1 HOOK3 SIX4 NR1H4 SLC25A46 AKR1E2 PAFAH1B2 TANGO6 MMAA MAF1 USP38 PAFAH1B1 AP5Z1 HYCC2 FIGNL1 H3C7 PRRC2A DYNC2H1 NHEJ1 ZNF641 LRRC23 ABCB6 KRABD4 MAPK7 DNAJA1 S100A4 GBA3 MCIDAS DNAJC18 GADD45GIP1 ATP5F1C SEC16A LYPLAL1 RFLNA FNIP1 C1orf122 VIPAS39 TANK PLEKHO2 WSB2 B3GALT5 SACK1D CAMK2D CTAGE8 PHYHIP HLCS PIK3R4 FBXO4 ARCN1 ATXN7L1 FAAH CDCA8 COX14 ZNF701 MAP4K2 TBC1D20 C2orf15 CIAO3 CACNA2D2 SNCAIP CCNYL1 PSMA5 ZBTB17 DHTKD1 DOT1L NEK6 RBM38 TTC9 PIK3AP1 CUL4B PTRH2 CLPX GRHL3 CLINT1 DAXX PIMREG GPR135 ZNF561 RUFY1 CC2D2B LIN7C DAGLB CNOT1 TPH1 GAPVD1 GPR107 PIGR C10orf67 SEPTIN10 DBH ALDH18A1 EVL LRRC37A ATP6V0E1 AIF1L WDR82 YJU2 ZDHHC3 SYNJ2 DUS4L FSD1L REPIN1 VTA1 SLC41A1 GSTO1 SH3TC2 NDUFAB1 MTA2 URAD SRP54 TFB1M CCDC183 PLCXD3 SAFB ACYP1 NBL1 JMJD7 ELOF1 RPL7A PELI3 MAP3K4 ANKRD36B ADTRP XPNPEP2 PSMC2 SLC16A5 IL7 RMND5A CHORDC1 TMEM167A WEE2 GOLM2 PIEZO2 WFDC12 SATL1 CHCHD3 RECQL ADPRM TTC36 WDR5 DMD RHOD E2F6 PPP4R3A PPM1L TACC1 THAP3 ABCB8 SELENOW GPT OXNAD1 NECAP2 ARR3 RPS6KB2 SLC36A4 ZNF281 CLVS1 ZNF16 CRTC3 HAUS7 RBM43 ANKDD1B AMFR SDSL POF1B ACAP1 SUGCT TIMP3 STARD3 RANBP3 CCDC126 HTRA2 NCMAP EHBP1L1 SPTSSA SPCS2 CASP3 SEMA5B MARCKS GFER KALRN PKD2 CMTR2 GPBP1L1 ANKDD1A POFUT2 CCP110 YWHAH CARD14 H2AZ1 CATSPERG NPEPPS SP2 ATOH8 MASP1 SLC9A8 SLC6A12 IGBP1 CIBAR1 CRAMP1 UBL5 SOX8 ZNF814 IL40 ITSN1 ERI2 RPS6KA3 ERAP2 MED1 AKAP13 CCDC34 MPDU1 NUP210 NUSAP1 SV2B KLK6 TAPT1 HELZ2 FCF1 NUDT12 RBM12B MICOS10 CDK9 RBAK SLC43A1 PCF11 ANKRD36 PIGH FZD1 GFUS PGK2 BOLA3 SETDB2 PLSCR1 C12orf43 LSM3 CCDC39 TLCD4 PTRHD1 SMIM7 ACVR1B OSTF1 ORC4 CCDC17 BID PIAS4 TARS2 SPRING1 SF3B4 SND1 THUMPD1 HSPG2 KDM4B TENT4B BLNK TMEM87B GNRH1 CYP19A1 EGR4 ARPC5L RGPD1 LAMB1 HELZ BCL2A1 CCAR1 CFAP157 TMEM106B SIX5 CMTM7 YTHDF3 GREM1 CEBPG HRH1 CCDC71L TGOLN2 ANAPC5 UBE2Z ZNF282 WDFY4 ATP2B4 LSM2 CDC37 NDNF ARID3B USP54 ALKBH1 FBXO48 RFT1 NID1 CADM1 TTPAL RPL15 TINAG SKA3 PPP4C UBAC2 UBE2Q1 AAGAB PSMB1 PRELID1 CLIP2 MIGA2 ENKD1 TMEM14C C6orf136 MBNL1 CCDC47 INPP5A NR3C2 KIDINS220 B3GALNT1 CMTR1 PKMYT1 HAVCR1 RGS16 SNRPN EGR3 ZRANB3 DDX19B RPLP0 COA4 GPKOW FBXO28 MMD RSU1 COL4A5 PHTF2 VPS39 NRIP2 NEURL2 TXN2 TMEM74B MYO15B PPFIA3 GOLGA5 HMOX2 YWHAQ PMS2 ZFP90 ABCG2 TEX9 GCM1 IQCK SNX3 RNF152 RIMKLA SGTA SPRY2 EDNRA CHAC2 STBD1 ARFGAP1 YIPF2 AASDHPPT SYNGR2 RARS1 PIGG C3orf80 POGLUT1 TM2D3 LRRC40 SLMAP TYW3 FAM185A GGA3 BICDL1 ITPRIPL2 MALSU1 SLC25A14 ZNF592 TBC1D1 MRPS15 PCDHGB7 ERH NAV1 CRISPLD1 PGCKA1 FTCDNL1 PARM1 EDAR GOLPH3 IRAG2 TCF25 FKBP9 POLR1G TBC1D32 TMEM263 TRAM1L1 TGM2 ANO10 HGS LOX CCNG1 ARGLU1 CCNI ANO6 MRPL36 GUCY2C ATPSCKMT GRID2IP EBF3 DDR1 SHROOM1 GOLGA2 ATP5F1A NMB GARNL3 EPOP NOL11 CLK2 ZNG1E PPP1R3G MECR LAPTM4A RNF181 KANSL3 PTPRG TRAFD1 AKT1 ZNF320 FAM114A2 ZC3H12C LIAS SLC25A45 ANXA11 ZFAND2A CLDN9 ID1 SLC35G2 ANG ZFC3H1 EIF5AL1 SPTY2D1 GTPBP3 ADCY4 CEP128 RAB22A TP53RK KDM6B SULT1C3 GPT2 DAPK3 SMG8 TNPO2 ACIN1 URGCP GIPC2 ATP8B1 AP1G1 SATB2 TNS4 ARL15 SMAD3 SPICE1 TOR1AIP1 MTIF2 AP3S2 SERPINA5 RGPD5 SAP30 SORL1 PFAS SERPINA6 PRKACB ZMYM1 GMCL1 MELTF HSD17B4 ERGIC1 RGMB PIH1D1 RAB5B NDUFA12 BRD1 VWA5A EEF1AKMT3 RAP2B PIBF1 RBP1 TMEM67 ABCC4 C11orf68 H2BC15 COX6B1 CCDC93 ARF5 LNX2 TIMM10 TBCA WDR83OS ASAP2 SCOC MEX3D MPIG6B TMX3 JOSD1 CAPN15 CENPF SLC35G1 DNAJB1 MEGF6 ZC3H12D LBHD1 ADGRF5 CENPB ERCC6L2 SORBS1 BPHL SPPL3 PKP3 NCR3LG1 RMDN1 FAM177B FANCI MTMR1 CIAO2B COL27A1 PKIB DIAPH3 CLBA1 PDE8B PEAK3 EAPP DCUN1D4 FBLN5 LCT PSMD4 FXR2 ATF1 GGCX MRPL11 PDZD11 TNIP2 RPUSD4 HERC3 NOD1 SLC17A1 GMPPB WDR26 METAP2 SLC7A8 GATAD1 IL22RA1 BHLHE40 FAM193B NKX3-1 CAST GSTZ1 LMNB1 CAMSAP3 GLTP WNT2B POLR2J PGP PURA MBNL2 MPST ZNF584 NSUN7 METTL6 ZNF84 ANAPC11 N4BP1 SMARCB1 ZNF808 MRPL1 EGR2 BMP1 ZNF286A SLC25A4 MYO15A MRPL42 RBM34 LHX6 NUDT18 EMC4 TJP3 ZNF839 SPATS2L TUBB6 AURKC ODR4 TBC1D10B MIIP SANBR TCEAL3 SGO1 MED17 H2BC11 UCK2 ITPR1 CINP HNF4A MANEA ADPRH MARVELD1 FCER1G GET3 ZNF564 FOSL2 QSER1 PHRF1 ANXA8 KCNC1 OSTM1 KAT6A TOP2A C3 SUDS3 NPIPB11 PSMD3 MICALL2 KLF13 MAGI2 ODF2L PLPP1 ROCK2 USE1 TMEM258 CYP27B1 ADGRD1 SORBS3 CYC1 OAF ADISSP GINS1 SKIL AHNAK2 RAC3 NOPCHAP1 LTC4S JMJD7-PLA2G4B ZMIZ2 ZBTB32 RPL36AL JAKMIP2 DUSP6 POM121C DSTYK ZNF44 GNG2 CDC42EP5 SLC12A4 TK2 SQOR ZNF285 PRIM1 MTM1 MBD6 PHB2 DHRS4 ZNF891 ASPM CDK2AP1 SMIM30 CENPX LPP DAG1 REC8 RCC1L RPLP1 CAPN14 ZFP36L2 DYNLL1 SLC67A2 UBE2L3 CGREF1 COX5A TEAD3 ABL1 CYP2A6 DOCK7 ARPC5 ARFRP1 ZNF233 DRG2 BICRAL HDAC6 OTUB1 ADGRG6 AKAP8L ARVCF KAT2B RPGR CCNJ RAB43 ADD3 ANAPC1 MELK ARL5A KDM4A EIF2AK2 HDHD3 YEATS4 ITGB8 ST3GAL3 SSBP1 MAP3K14 MANSC1 GJC2 ZNF473 USP42 LARP4 BRMS1 TRIM52 LRRC19 CCL5 EXOSC1 TALDO1 GALE RIBC1 MIDN KCNMB2 ANGEL2 YKT6 KHDRBS3 NLRP2 B3GNT3 GALNT9 SMPDL3A ZNF311 ZBTB46 KNTC1 UMAD1 HSD3B2 PSMC3 CTDSPL SESN1 ALDOB TTC21B RAD54B LANCL1 ZNF853 NEIL2 CEBPZOS PPP1R12C ATG4D FAM156A DAB2 GRWD1 HSBP1 IMPA1 SOD1 TCF19 DCBLD2 UBXN10 SPG21 UQCC2 NPR3 PM20D2 SLC27A5 SDR39U1 TMEM256 MORC2 AP2S1 RMND5B MPP1 LZIC LYST DDX41 PSMG3 SARS2 ZSCAN2 SP100 MEAK7 KDF1 KDM2B CCL4L2 LRRC8D ABHD14B ENTPD5 SEMA6A LAD1 NBAS PROSER3 PHF14 DNASE1L3 MINDY2 REEP1 PKP2 THAP12 ZDHHC5 CHD3 GLIS2 MPHOSPH9 ZNF430 COX7A2L AFM SAR1B ASAP3 TUBD1 DCUN1D5 CHFR INPP5F CASKIN2 KCTD13 ASXL1 ATRX ETHE1 FBXL5 SPINDOC LIN37 NWD2 PGAP6 RAB3GAP1 SYT8 STOML2 SRSF6 SELENOP PRPF3 RNF227 MYLK3 CCDC82 RMI1 ZNF550 SLC27A4 POLA1 CDKN2AIP DEFB1 SENP2 STK3 CLNS1A RPUSD2 RBL2 TENM3 ACSBG2 CECR2 EAF2 PTPRR BCL2L12 CBR4 MRPL20 CEP76 SKI FERMT1 KLHL15 CCDC141 GSTA1 TMEM126B GATA2 MOB2 KGD4 BCL11A PPM1B BUD13 KIF26B RNF122 UTRN TCF24 JTB TM4SF18 ESPL1 PKD1 MERTK MAPK11 SETBP1 MVP OR2A7 MEPCE CAPRIN2 ZDHHC13 RNF5 SETD1A CITED4 DCUN1D1 ZNF329 POLG2 MRPL40 PDGFA MGRN1 NADK2 KLF15 CHD9 NRAS CPLANE1 SAXO6 ERCC6 PIP5KL1 ZSWIM9 RABEP1 TBCD STK36 RAB32 CD52 LZTFL1 NPLOC4 ADCK1 SDCCAG8 KIAA0825 CHERP SUMF2 CMSS1 SEC13 CFAP263 HSP90AA1 DOCK6 KRIT1 NEB RNH1 RBX1 PLCB1 SCAF4 TARDBP LMNB2 ADGRE5 SMARCAD1 EVPL UBXN1 ZNF250 EXTL3 RAB14 IDH3B ZFAND2B AKR1D1 TAP1 TECR FCRLB ALKBH8 SAFB2 MRTFA SDC3 ZBTB38 THSD4 SHOX2 VAMP8 OVCH2 NR2F1 SNX18 UCKL1 PLSCR4 ERMARD SYT13 TBX6 TCTN1 RBM42 BTBD6 VPS53 TTC12 FRRS1 AASS CD63 GAK ARRDC3 ACMSD C19orf44 STAM2 POLR2B PRKAG1 WDR72 RTL8C TBC1D9B DMAC2L RING1 SLIRP APTX AGK ST7 ARHGEF16 ANKRD31 RB1 KIF11 BCORL1 BRSK2 CNN2 ADPRHL1 RCAN3 ABITRAM RGS19 UBL3 ARL17B NDUFAF2 HNF4G ARF3 ANKRA2 DDX5 RHOBTB3 GBP2 SLC7A2 MAPK3 SCN3B MRPL32 MAML2 PRPF40B TTYH1 RALGPS2 TNFSF15 ACP2 ZNF26 RRP36 GATA1 ZNF202 OCIAD1 MPC2 TMPRSS2 GSTT2B NT5E CARF MYOM2 HSFX1 TMED9 LZTS2 USH2A ARHGEF37 SLC38A12 ZNF654 PCYOX1L H2AZ2 ZNF391 ABI3BP NPL DVL2 CPLX1 ZMAT3 MAP3K3 PRKAA2 RSPH9 POLE2 MAP3K20 DDX39A MPDZ TSSC4 IFT81 LYRM7 MRPS6 ERVW-1 RGPD3 RBP2 ABCB9 BEGAIN NAT14 CAD PDE5A CLMN PLXDC2 CARD6 KMT5B CEP68 EMC3 MAST4 CXCL5 ALPI GPX4 STMP1 CLIC5 ASNSD1 NDUFB6 CCDC170 HES1 CUL9 ABCC9 NFU1 RAB1A RCCD1 DTNBP1 PSME3IP1 EFNB2 PTTG1 YIF1B LRG1 SLC17A9 NFE2 FASTKD1 ATP5MK CDIP1 PPEF1 EXOSC4 ATP5MC3 LYSMD3 GK5 LUC7L ALKBH3 BRMS1L GLIS3 SBF1 RGP1 KANSL1L LIMK2 M6PR LGALS3BP C22orf15 PPT1 NUDT5 NCOA4 PFKFB3 CTNNBL1 ILRUN MAD2L2 SLC24A2 TTC23 IFIT3 HAUS5 HACD2 GATA3 CES3 FUBP1 ROR1 ADAM10 PSMA4 PIAS1 SLC14A2 CD27 BCL11B HSPE1 NAT9 MECP2 ACTR1A ITGAM CDH23 ATXN7L2 WDFY3 BCAR3 ATE1 PFN4 GPATCH1 FBXO38 CENPU NNT MED4 PAK4 CCDC144A SPATS2 PMM2 AUP1 VPS28 ZNF555 MFNG TGFBR2 ZNF283 SLC41A2 ZNF75A EXOC8 SPC24 ALKBH5 H3C13 SEC61A1 PLIN3 UBP1 TMEM59 FAM13A CEMIP2 ZNF784 MRPL27 NIPA2 VPS72 MBTPS2 ANKRD26 TMEM70 ZDHHC7 MOGAT2 MCM3 CYLD CRYZL1 HRAS SYNJ2BP NEK8 PHF6 SMARCE1 KLF10 PHKB DDX17 RARG TRMT1 PAM TRIR ELK1 C5 CPD RUSC1 DPH1 ENTPD7 PPP3CA NUP50 PRKCD NDRG4 SOX30 ZFP62 TAOK3 PRMT2IP MRPL57 EOLA2 FANCD2 RIBC2 PQBP1 PUSL1 H2BC26 IGF2BP2 PRKN RASA2 APBA3 SDHB ANKRD13C SNX13 SERINC2 DNAJA4 DOHH ZNF785 TGFBR3 RRBP1 DYNLRB1 WFS1 POU4F1 RNASET2 ZNF138 BORCS8 GNGT1 TAF1L LIMA1 CNIH4 IMPG1 FGF9 BOLA1 SBF2 MYCBP CFL2 CBLL1 CLTC ZNF512 ATL3 TBC1D9 PPP1R2B NAGLU FUT8 ZNF681 SRPRB EIF3L SNUPN WNT11 TBPL2 METTL5 MGAT1 ZNF154 PLCG1 SLC35E1 H4C15 TXNIP BAHD1 SCN5A DEPP1 POLR1F NFIB APLF PSMG4 RANBP3L SPINT2 ALOXE3 ARL6IP6 TANGO2 TUT7 OPHN1 TP53I11 ZNF440 SACK1F CAND1 ZBED6 RNF10 WBP2 SLC26A8 TMED3 INPP5B HSD17B10 DOCK10 PRPF6 CDK12 YTHDF1 SPINK1 ADM2 CXorf38 SLC4A4 NUTF2 TPCN2 CCNB1 SORT1 NR2C1 TAF7 POLR2A KIAA0319L SNTB2 GRK3 SEPTIN3 ASB6 DEFB131B MCUR1 OR7C1 SFSWAP CRBN MBOAT1 HMGCS2 PIGN CTU1 GCNT7 PALM2AKAP2 DNAJC8 CD300LF TDG SNX24 USP33 CLCN6 GRK6 POLI MGAT4A SOX6 CCND2 IFNAR2 MPV17L2 GNAI2 MINK1 SEMA4C HELLS RNF103 TAL1 LPCAT3 SCIN PISD TSPAN1 SYNRG MOB3C CC2D2A SLC16A6 IRF2BPL NDUFB5 C8orf58 ZNF148 PRKAB1 FPGT LRCH3 UBE2V2 NKAPD1 NUDT19 ZNF33B ARPP19 SHLD2 MYO7A ZNF14 STEAP2 MAOB TSSK4 PLA2G12A CD302 PUS3 ETV5 ASB7 TCTN3 SEC11A BAG5 COL4A3 TVP23A POMT2 KPNA6 CSNK2A3 POLR2F ATRIP METTL21A BRCA2 ZNF189 CCDC152 EPC1 MAP2K2 CCNC SRP19 TRIM7 EGLN2 TMEM163 IRF2BP1 HERPUD1 SYS1 VPS13C UBE2K CRACR2A FBXO33 HS2ST1 C1orf198 ROS1 C1orf50 SRPK3 NAA20 N4BP2 CENPC E2F4 ATP8B4 ZG16B USP39 PTGES3L NBPF15 PSMB9 ANKRD10 CD58 ZNF559 RPAP3 JADE2 ZDHHC8 PGM2L1 ALDH3A2 SFXN2 ZMYND19 COX5B DCAF17 EP300 TMEM231 BRCA1 L3MBTL2 NPAT PRR15L KPNA7 SEMA3C GOPC ARL17A VCP PNPLA2 MKI67 SRI ENKUR GAB1 ZBTB7B ZNF436 SMIM8 TRAF2 COX4I1 TIGD3 CPS1 ARHGAP17 BAX TYW1B CYP7A1 ZFP14 FAM149B1 PIWIL2 DHX37 LRWD1 TRPM6 NPHP3 PCMT1 RAB5C SDF2L1 ATP5MG CNTLN NTPCR PLBD2 TENM2 TUT1 ABHD10 ATP6V1B2 HHIPL2 DRAM1 RUVBL1 COL17A1 SERPINI1 COPB2 GLS DAB2IP PADI2 PJA1 PLA2G15 ALDH8A1 NAP1L4 ARHGAP18 POLG IGFBP4 HOXD8 THOC6 CYP4A22 FBXO15 BCLAF3 MRPS5 HMGA2 OSBPL3 PHKA2 VASH2 ANLN GPR160 LRRIQ3 SIN3A PACS1 KIFC3 PCDHGA10 CENPO CCDC107 ABHD14A LPCAT2 NPM3 ZBTB22 DNM2 ZNG1F MIS12 FANCL DYNLT1 FBXL14 RNF6 ALG5 SPEF2 REEP6 PTAR1 AMN1 ITIH6 ZNF630 XYLT2 RGPD6 SGMS2 NHLRC2 LAMP3 CWC27 PHLDB2 TIMM17B NAPB SLC60A2 MGST3 PTGR3 AOC2 ABHD17B TMX4 STAMBP ARNT SERF2 PARP1 CLDN20 BTBD7 PLA2G4E SEZ6 LENG8 ZMYND8 RMI2 CUBN SLC35E4 FGF23 KCNIP4 ATG14 STS CACNB3 DVL3 TAS2R13 RPA3 RAB27A METTL2A THUMPD2 CTDP1 TTC9C KLC2 ZBTB24 IL13RA1 HGSNAT RBM41 LMLN COPS9 CREB1 CEP162 DBT TMEM259 ARPC4 NDUFA2 ZNF141 EVI5 DGCR6 TUBB4B MRPS12 ZDHHC11B SLC38A2 ACOT12 CDK2AP2 DENND1A CRK NDUFB3 ZNF575 ZCCHC10 HOMER2 CENATAC GCSH PHACTR4 ELOVL7 CD24 ASCC2 PIGX NDUFAF3 AHCYL2 RBM14 LY75 CDC42SE2 MIGA1 ICE1 CNOT3 APOH DNAJB12 OST4 CCAR2 ZBTB14 EHD1 CHPF2 WIZ ABCB7 MLST8 AAMP MB TADA2B RNF25 APPL2 GBP1 SP5 SULT1C2 GLMN GCA CLN6 C18orf21 ZNF589 LTBP1 CAPN5 ZNF239 TAS2R3 TPST1 CEP164 MPHOSPH10 FBXL15 TENT5C CDH3 NUCKS1 CWC25 PSIP1 MISP SZRD1 IST1 VRTN PTPRS
Column: Table_2.xlsx-Sheet1-Unnamed_1
Caption: genes (DEGs), and the results are summarized in Figure 1 and Tables S1 , **S2**  Click here for additional data file

Genes (364): THPO KCTD6 SNRNP48 HUWE1 ISL1 SUPT5H STK32C PROZ TTLL1 HPS5 PPP1R8 TPGS2 SMIM10 C19orf38 PEG10 RASGEF1C USP34 SH3GL1 DPYSL5 SMC1B RENBP FFAR2 ZNF280C MUC5B SAXO2 TRIM27 CALM3 ATAD3C TAF1 ZNF792 CYP2D7 ANGPT2 AIF1 STX1A DPP6 UTP3 CD8A CLUL1 BLTP3A ADH1C TSPAN8 MTCL2 CRELD1 C1GALT1C1L NECAB3 SIPA1 NR3C1 CHN2 TSLIG1 CHMP6 SLC5A10 LRRK1 ZNF750 ASB9 SHD CKB SEMA4D KRT39 DTX3 TSNAXIP1 SEC11C MAGI3 SLC5A1 RFX7 TSPAN11 CCDC106 BAIAP2 SYCE1L KRT37 RBIS RUVBL2 NRBP2 FBXW12 PIK3C3 AP4M1 CCDC38 GHR LHX1 ZNF277 FXYD7 PXYLP1 RAB13 MSX2 HIRIP3 ST6GALNAC5 BDKRB2 P4HB MTCP1 STX4 CCR3 KCNH4 CAMK2N1 CATSPERT SLC47A2 C1orf21 NSRP1 SMPD1 NOTCH1 CFAP45 UBE2NL PVRIG CROCC TTC7B NOTCH2 ZNF614 HAO2 EEF2 SPATA32 PRDM16 P2RX1 SPIRE2 GNG7 PPIL1 CELSR1 ACD TXNDC5 C20orf144 BCAS3 ZNF841 C4BPB TBC1D2 ANKRD2 ADARB1 KANK4 NRDC AGRP WDR97 ATP2A3 SLC38A6 EIF2S3B FCHO1 PRSS53 PLAC1 ART4 COQ5 PRRC2B SHMT2 TMEM232 WRNIP1 P2RY11 PRKD3 DRC8 GRAMD2B SLC25A39 PRR5-ARHGAP8 CNTNAP1 CCDC81 AACS HMGA1 MACROD2 SNX22 MED12L SMARCA2 EDA CDK5RAP2 UBR4 SWI5 GORAB CACNA2D3 TAS2R31 POTEI GLDC TARS3 RNF14 PLIN1 EHBP1 AMZ1 PIWIL1 SIGIRR PARP12 CCDC102A ZNF566 LAG3 CPT1B ALPG TRIAP1 GRIPAP1 MYO5A ACTL7B KLHL32 REX1BD UBN2 TUBA4B SLC26A6 MYB OPN1SW CFAP119 LRRC66 PAQR4 ATP11A LSM6 G6PD PSMD5 DNAJC22 ZNF324 PJVK RBM44 DOCK3 ATXN3 TMEM255B XRCC1 CPNE7 PER2 ZNF211 MTR FRYL LONRF2 NXF1 CCDC157 DDB2 RASA1 ATR APOB ITGB1BP1 TRIM74 PIH1D2 ERVMER34-1 NR5A2 GPC1 WDR87 ADAM15 IFT46 MDN1 C3orf18 RPP21 PTGR1 DAAM2 KBTBD8 ELFN1 EPO MIS18BP1 CLEC16A ZNF382 FNDC3A UBTD1 CTR9 ERC1 BABAM2 IFTAP ITGA10 BCAT2 PRG4 ATP6V0D1 ZBTB47 CTSB MOCS2 MGAT5B DAB1 LRCH4 TMEM240 FANCB ADI1 NPPA ZNF45 FKTN MYO9A CPPED1 HOXC10 PIN4 DAGLA ZSCAN4 NDC1 NHS C11orf21 ASB4 CLIC3 SUSD2 DOK7 LIMK1 EOLA1 INPPL1 CARHSP1 TIMM29 RNF121 KRT12 DNAH12 ARRB2 HTR3B PCK2 SUPT3H CEP57 ETFRF1 GJB5 QPCTL RAD9A PRKCH EARS2 KLHL17 DNAAF8 DPP3 PLAC8L1 GMPR2 RBPMS2 ADAM19 ANPEP TSR2 SLTM RFXANK TLR3 CYP4F3 RDH13 CBX1 COMMD5 IRX5 UGT1A5 FOXK1 PYCR1 THBS4 PBX2 MST1R SLC26A11 ACSM2B RALGDS OFD1 MYL3 WDR41 DYNC2LI1 TRIM32 ITGB5 SSUH2 FAM171B PILRA NLRC5 ANKRD34A MYLIP NR2E1 ATN1 PYGM RBM8A FRMD5 KLF8 RRP7A TMEM88 GRIN1 EYS SLC38A5 CBFA2T3 YDJC KCNQ4 LRP5 ORMDL3 C12orf71 SLC12A8 SPTLC2 ELP6 PADI1 CHCHD10 CHRNA7 PSG5 CNBD2 DLG4 ITPR3 ODAD3 TOR1B B4GALNT3 DLK2 ATP9B IRX2 TBKBP1 NPHP4 C22orf31 ADSL MTCL1 THAP5
Column: Table_2.xlsx-Sheet1-Unnamed_2
Caption: genes (DEGs), and the results are summarized in Figure 1 and Tables S1 , **S2**  Click here for additional data file

Paper: PMC9094438
